Gene lists read by software from the paper's tables and supplementary files (Rummagene). Names were converted to human gene symbols, whatever the organism studied; row order is not kept.

Genes (10): ACTB, IFNB1, IL10, IL1B, IL1R2, IL6, NOS2, NR3C2, TGFB1, TNF
Column: fimmu-13-1078741.nxml--Gene
Caption: using Smart SYBR Green fast Master kit (Roche Diagnostics, Meylan, France) and specific primers (**Table 2**)  List of primers used for q-RTPCRACTBTNFIL1BIL6TGFBIL10IFNBNOS2IL1R2MR

Paper: PMC9806226
